Gene lists read by software from the paper's tables and supplementary files (Rummagene). Names were converted to human gene symbols, whatever the organism studied; row order is not kept.

Genes (2339): AASDHPPT, ABCA5, ABCA6, ABCD3, ABHD12, ABHD13, ABHD14B, ABHD3, ABHD4, ABI3, ABTB1, ABTB2, ACAD11, ACAD9, ACADVL, ACAT2, ACBD5, ACD, ACHE, ACKR3, ACOT2, ACOT7, ACOT8, ACSL3, ACSL5, ACTR1B, ACTR3B, ACYP1, ACYP2, ADAR, ADARB2, ADAT2, ADCY4, ADD3, ADGRE5, ADPGK, ADPRM, ADPRS, ADRM1, AEBP1, AFF1, AGAP2, AGAP3, AGL, AGO1, AGPAT3, AGPAT4, AGRN, AHCYL1, AHNAK, AICDA, AIFM1, AIM2, AIMP1, AIMP2, AK2, AKAP1, AKAP11, AKAP13, AKAP8, AKIRIN2, AKR1A1, AKR7A2, ALAS1, ALDH1B1, ALDH2, ALDH5A1, ALDH8A1, ALDOA, ALG1, ALG14, ALG3, ALKBH2, ALKBH7, ALMS1, ALS2, ALYREF, ANAPC16, ANG, ANGEL1, ANGEL2, ANGPTL6, ANKIB1, ANKLE1, ANKMY1, ANKRD10, ANKRD23, ANKRD28, ANKRD29, ANKRD52, ANKZF1, ANP32A, ANXA2, ANXA2R, ANXA4, ANXA7, AP1B1, AP1M1, AP1S1, AP2A1, AP2B1, AP3B1, AP4B1, APEX2, APH1A, APOL2, APOL3, APPBP2, APRT, APTX, AQP9, ARF4, ARFGAP3, ARHGAP17, ARHGAP30, ARHGAP31, ARHGEF1, ARHGEF6, ARHGEF7, ARID4B, ARIH1, ARK2N, ARL2, ARL4A, ARL5B, ARL6, ARMC8, ARMCX3, ARRB1, ARRB2, ARRDC1, ARRDC2, ARSG, ASAH1, ASAH2B, ASB9, ASF1A, ASF1B, ASPHD2, ASPM, ASTN2, ASXL2, ATAD1, ATAD2, ATAD3A, ATAD3B, ATE1, ATF2, ATF3, ATG14, ATG16L2, ATG4A, ATG4C, ATG9A, ATL3, ATMIN, ATOSA, ATOX1, ATP10D, ATP11C, ATP1B1, ATP2A2, ATP2C1, ATP5F1A, ATP5F1D, ATP5F1E, ATP5IF1, ATP5MC2, ATP5ME, ATP5MG, ATP5MJ, ATP5MK, ATP5PF, ATP6V0A1, ATP6V1C1, ATPAF1, ATRAID, ATXN10, ATXN3, AUNIP, AURKA, AUTS2, AZIN1, B3GALT6, B3GLCT, B4GAT1, BABAM1, BAG1, BANF1, BANP, BBS9, BBX, BCAR1, BCAT2, BCCIP, BCKDHB, BCL7C, BCL9, BCO1, BECN1, BEND4, BEST1, BET1, BHLHE22, BID, BIRC5, BIRC6, BKGD, BLCAP, BLK, BLMH, BLOC1S2, BLOC1S6, BLTP1, BLTP3A, BMAL2, BMF, BMPR2, BMS1, BORCS6, BPHL, BPNT2, BPTF, BRD10, BRI3BP, BRIX1, BRMS1, BTAF1, BTBD3, BTG3, BTN2A1, BTN3A1, BTN3A3, BUB3, BUD13, C12orf57, C12orf60, C18orf54, C19orf25, C19orf44, C19orf47, C19orf53, C1QBP, C1QTNF6, C1orf159, C1orf52, C21orf58, C2CD2, C2orf92, C3orf18, C9orf40, CA13, CA2, CACNB3, CAD, CALCOCO2, CALHM2, CAMK2D, CAMK2G, CAMKK2, CAMLG, CAMSAP1, CAPN2, CAPRIN1, CAPS, CARD14, CARNMT1, CASP7, CAST, CAT, CBL, CBR1, CBX3, CBX7, CCDC107, CCDC110, CCDC14, CCDC150, CCDC167, CCDC18, CCDC184, CCDC186, CCDC24, CCDC28B, CCDC50, CCDC66, CCDC78, CCDC85B, CCDC88B, CCDC88C, CCND1, CCND3, CCNE1, CCNF, CCNI2, CCNL1, CCNT1, CCPG1, CCR7, CCT4, CCT5, CD164, CD22, CD244, CD274, CD300A, CD320, CD38, CD40, CD46, CD52, CD55, CD69, CD74, CD79B, CD82, CD83, CD96, CDC16, CDC25A, CDC25B, CDC42EP2, CDC42EP4, CDC42SE2, CDC45, CDC50A, CDC6, CDCA2, CDCA8, CDK1, CDK10, CDK13, CDK17, CDK2, CDK5RAP1, CDK5RAP3, CDKN1A, CDKN2D, CDKN3, CDR2, CDT1, CELF1, CEMIP2, CENPE, CENPM, CENPO, CENPP, CENPV, CENPW, CENPX, CEP135, CEP152, CEP44, CEP55, CEP70, CEP95, CERS2, CERT1, CES4A, CFAP68, CFAP73, CFAP97, CHAC2, CHD1, CHD6, CHIC1, CHL1, CHLSN, CHMP2A, CHMP4B, CHMP4C, CHMP5, CHPF, CHSY1, CIAO2A, CIITA, CILK1, CIRBP, CISH, CKAP2, CKLF, CLBA1, CLCN6, CLCN7, CLDN14, CLDN15, CLDN20, CLDN22, CLEC2D, CLK1, CLK3, CLK4, CLMB, CLPP, CLSTN1, CLTB, CLUH, CLUL1, CLYBL, CMC2, CMPK2, CMSS1, CNBP, CNIH1, CNKSR3, CNN3, CNNM4, CNOT8, CNST, COA3, COA5, COA6, COMMD1, COMMD4, COMMD8, COMT, COMTD1, COPG1, COPRS, COPS6, COQ3, COQ8B, COQ9, CORO1B, COX14, COX20, COX4I1, COX6B1, CPEB3, CPM, CPSF1, CPTP, CPXM1, CREBL2, CRELD1, CREM, CRIP3, CRLF3, CROT, CRY1, CSE1L, CSNK1A1, CSNK1D, CSNK1E, CSNK2A3, CSRNP1, CSTF2, CSTPP1, CTC1, CTDNEP1, CTDP1, CTIF, CTNNAL1, CTNND1, CTR9, CTSS, CTTN, CUEDC2, CUL4A, CWC22, CXorf38, CYB5R3, CYB5R4, CYBC1, CYP2R1, CYP2U1, CYRIB, CYS1, CYTH2, CYTH4, CYTIP, CZIB, D2HGDH, DAP, DAP3, DAZAP1, DAZAP2, DBF4, DBF4B, DBNDD1, DBNL, DCAF4, DCLRE1B, DCPH1, DCTN1, DCXR, DDB1, DDHD2, DDI2, DDN, DDX17, DDX28, DDX39A, DDX42, DDX56, DDX60, DDX60L, DELE1, DENND1A, DENND1B, DENND4A, DEPDC1B, DERL2, DESI1, DESI2, DFFA, DGAT1, DGKA, DGKE, DHCR7, DHFR2, DHRS12, DHRS7B, DHX15, DHX34, DHX40, DHX58, DHX8, DIAPH3, DIDO1, DIP2B, DKC1, DLAT, DLGAP4, DLGAP5, DMAC1, DMPK, DNAH1, DNAJB5, DNAJC17, DNAJC2, DNAJC21, DNAJC3, DNAJC7, DNAL1, DNPH1, DNTTIP1, DOCK11, DOCK2, DOCK8, DOLPP1, DPAGT1, DPH2, DPH5, DPM3, DR1, DRAM1, DRC4, DSCC1, DTNBP1, DTX3, DTYMK, DUSP10, DUSP22, DUT, DVL2, DYNC1LI2, DYNC2I1, DYNLRB1, DYRK1A, DYRK1B, DZANK1, E4F1, EBF1, EBI3, EBP, ECD, ECHDC1, ECI2, ECSIT, EDEM1, EDF1, EDRF1, EED, EEF1B2, EEIG2, EFR3A, EGR3, EIF1AX, EIF2AK1, EIF2AK2, EIF2B3, EIF3B, EIF3M, EIF4A1, EIF4G1, EIF4G2, EIF4G3, EIF5, EIF5A2, EIF5B, EIF6, ELF1, ELMOD2, ELP6, EMC2, EME2, EMG1, EMID1, EMILIN2, EMP3, ENAM, ENDOD1, ENDOG, ENO3, ENSA, ENTPD4, ENTREP1, EOGT, EP300, EPB41, EPB41L5, EPDR1, EPG5, EPHA10, EPN2, EPS8, EPSTI1, ERAL1, ERCC1, ERCC2, ERCC5, ERCC6L2, ERGIC3, ERI3, ERICH1, ERICH5, ERLEC1, ERN1, ERO1B, ERP44, ESAM, ESCO1, ESF1, ETAA1, ETFB, ETNK1, ETV3, ETV4, ETV6, EVA1B, EVI2A, EXO1, EXO5, EXOC8, EXOSC2, EXOSC4, EXOSC7, EZH1, F12, F13A1, FAAP20, FAHD1, FAIM, FAM107B, FAM135A, FAM167A, FAM174B, FAM199X, FAM204A, FAM20B, FAM53B, FAM76A, FAM81A, FANCB, FANCE, FARP2, FASTKD3, FASTKD4, FBL, FBLN5, FBN1, FBXO10, FBXO11, FBXO30, FBXO32, FBXO34, FBXO5, FBXW7, FBXW9, FCER2, FCGR2B, FCRL5, FCRLB, FDPS, FDX1, FEM1B, FEM1C, FGD2, FGF11, FGFR4, FGL2, FHIP2A, FIG4, FIP1L1, FIS1, FKBP3, FKBP4, FLAD1, FLI1, FLNA, FN3KRP, FNBP4, FNDC3B, FOXK1, FOXK2, FRS2, FRYL, FTSJ1, FTSJ3, FUBP3, FUOM, FUT4, FXYD2, FXYD5, FYRD1, FYTTD1, FZD1, GAB1, GADD45B, GALK1, GALK2, GALNT10, GALT, GAPT, GAR1, GATA3, GATAD1, GATAD2A, GATB, GBP1, GBP3, GCC1, GCHFR, GCNT1, GCSAM, GDF15, GDI1, GEMIN6, GEMIN8, GET3, GFPT1, GGA3, GGCX, GHITM, GINS3, GLCE, GLG1, GLRX3, GLS2, GLT8D1, GMDS, GMFG, GMPR, GMPR2, GNA15, GNAL, GNG2, GNG7, GNPNAT1, GNS, GOLGA1, GOLT1B, GOPC, GORAB, GORASP2, GOSR2, GPATCH4, GPATCH8, GPBP1, GPBP1L1, GPKOW, GPN2, GPR15, GPR155, GPR174, GPR180, GPR65, GPR68, GPS1, GRAMD1A, GRIPAP1, GRK5, GRWD1, GSAP, GSE1, GSKIP, GSN, GSS, GSTP1, GSTZ1, GTF2F2, GTF3C4, GTPBP10, GTSF1L, GUCY1B1, GYPC, GYS1, H1-2, H2AC6, H2AZ2, HAAO, HACD3, HAPSTR1, HASPIN, HAT1, HAUS1, HAX1, HBEGF, HBP1, HDAC1, HDDC2, HDDC3, HDGF, HEBP1, HELB, HELZ2, HENMT1, HERC6, HERPUD2, HES1, HES6, HEXB, HEXIM2, HEY1, HGD, HGS, HIPK2, HIVEP1, HIVEP2, HJURP, HM13, HMBOX1, HMBS, HMCES, HMGA1, HMGB1, HMGB2, HMGXB3, HMGXB4, HMMR, HNRNPA2B1, HNRNPC, HNRNPF, HNRNPH1, HNRNPH2, HNRNPM, HNRNPU, HNRNPUL2, HOMEZ, HOOK1, HOXC4, HPS1, HPS4, HS1BP3, HSD17B10, HSD17B14, HSH2D, HSP90B1, HSPA13, HSPA8, HSPH1, HTATSF1, HUWE1, HYAL2, HYLS1, IARS1, ICAM1, ICE1, IDH2, IDH3B, IDS, IER5, IFFO1, IFI16, IFI44, IFI44L, IFI6, IFIH1, IFIT2, IFIT5, IFITM2, IFNAR1, IFT20, IGHMBP2, IGIP, IKZF2, IKZF3, IL10RA, IL10RB, IL15, IL15RA, IL18BP, IL1A, IL1R1, IL1RAP, IL21R, IL2RB, ILF3, IMPDH1, INCENP, ING4, INO80, INO80D, INPP5A, INPP5E, INSR, INTS13, INTS14, INTS6, IP6K1, IPCEF1, IQCC, IQSEC1, IQUB, IRAK2, IRAK3, IRAK4, IRF2, IRF2BP2, IRF2BPL, IRF3, IRS1, ISG20, ISOC1, ISY1, ISYNA1, ITFG2, ITGAE, ITGAL, ITGB4, ITM2A, ITPA, ITPR2, ITPRID2, ITPRIP, IZUMO4, JDP2, JMJD1C, JMY, JRK, KAT2A, KAT2B, KAT6A, KAT6B, KCNK5, KCNK6, KCNN4, KCNQ5, KCTD21, KDM3B, KDM4B, KDM5A, KDM6A, KDM6B, KDSR, KIAA1217, KIF11, KIF16B, KIF18A, KIF1C, KIF21A, KIF21B, KIF2A, KIF3A, KIF4A, KIF5B, KLF10, KLF11, KLF6, KLHDC3, KLHL17, KLHL24, KLHL36, KMT2C, KRABD2, KRCC1, KRIT1, KYAT1, KYAT3, L3HYPDH, L3MBTL4, LAMP2, LAMTOR1, LAMTOR2, LAMTOR3, LAMTOR4, LAMTOR5, LANCL2, LAP3, LAPTM5, LARS2, LASP1, LAT2, LDLRAD2, LEF1, LETMD1, LFNG, LGALS1, LGALS9, LGALSL, LIG4, LIN54, LMO7, LMTK3, LNPEP, LNX2, LONP1, LPAR2, LPAR6, LPCAT4, LRCH1, LRFN1, LRP2BP, LRP8, LRRC20, LRRC3, LRRC37B, LRRC40, LRRC4B, LRRC59, LRRC61, LRRC69, LRRC8A, LRRC8D, LRRK1, LRRN2, LRSAM1, LRTOMT, LSM10, LSM3, LSM4, LSM5, LTB4R, LTN1, LUC7L, LUC7L3, LY86, LYAR, LYRM4, LYRM7, LYSMD2, MAD1L1, MADD, MAGED1, MALT1, MANEA, MANEAL, MANF, MAP1S, MAP2K2, MAP3K1, MAP3K2, MAP3K20, MAPK1IP1L, MAPK8IP3, MAPK9, MARCHF6, MARCHF9, MARCKSL1, MARK3, MARS2, MAST3, MATN1, MAVS, MBD2, MBD5, MBLAC1, MBNL2, MBNL3, MBTPS2, MCL1, MCM10, MCM3, MCM4, MCM7, MCM8, MCMBP, MCOLN2, MCTP2, MDFIC, MDGA1, MEA1, MECP2, MECR, MED10, MED12, MED23, MED7, MED8, MEGF8, MEGF9, MEI1, MELTF, MEN1, METTL13, METTL22, METTL23, METTL4, METTL8, MFHAS1, MFN2, MFSD6, MFSD6L, MFSD8, MGAT2, MGAT3, MGAT5, MGST2, MICAL1, MICU1, MID1IP1, MIF4GD, MIGA2, MINAR1, MINPP1, MIPEP, MIS18A, MISFA, MKLN1, MKNK2, MLST8, MLX, MMAB, MMD, MMGT1, MNX1, MOGS, MON1B, MORF4L1, MOSPD2, MPDU1, MPHOSPH10, MPHOSPH9, MPLKIP, MPP7, MPV17, MRFAP1L1, MROH1, MRPL11, MRPL13, MRPL14, MRPL15, MRPL16, MRPL17, MRPL18, MRPL19, MRPL20, MRPL21, MRPL22, MRPL24, MRPL27, MRPL3, MRPL34, MRPL35, MRPL37, MRPL39, MRPL46, MRPL47, MRPL55, MRPL58, MRPS12, MRPS2, MRPS31, MRPS6, MRPS7, MSI2, MSL3, MSRB1, MSS51, MTA2, MTCH2, MTDH, MTERF3, MTF1, MTFR2, MTLN, MTMR14, MTR, MTTP, MUTYH, MVB12B, MXRA7, MYBL2, MYC, MYD88, MYH9, MYO18A, MYO9B, N4BP1, N4BP2L1, NAA20, NAA25, NAA35, NAA38, NAALADL1, NAF1, NAGLU, NAIF1, NAMPT, NANS, NAPSA, NARS1, NAT14, NAT9, NAXE, NCAPD2, NCAPG, NCKAP1L, NCOA2, NCOA3, NCOA5, NCOR1, NDC80, NDEL1, NDUFA12, NDUFA13, NDUFA8, NDUFAF2, NDUFAF8, NDUFB1, NDUFB2, NDUFB3, NDUFB4, NDUFS1, NDUFV1, NECAB3, NEIL1, NEIL3, NEK2, NEK6, NELFA, NELFCD, NEMP1, NENF, NET1, NETO1, NEUROG2, NFATC2IP, NFE2L2, NFIC, NFS1, NFX1, NFYB, NGRN, NHLRC2, NID1, NIPA2, NIPSNAP3A, NIT1, NKAP, NKIRAS1, NKTR, NLRC3, NME1, NME3, NME9, NNT, NOA1, NOAZFP, NOD2, NOL7, NOP10, NOP2, NOP9, NOTCH1, NPC2, NPHP1, NPHP4, NPM3, NPRL3, NR3C1, NRAS, NRDC, NSDHL, NSMCE1, NSMCE2, NT5DC1, NT5DC2, NT5E, NTAQ1, NUCLEOLIN, NUDCD2, NUDT1, NUDT13, NUDT2, NUDT22, NUDT7, NUF2, NUFIP2, NUMB, NUP153, NUP188, NUP210, NUP35, NUP58, NUP85, NUP98, NUS1, NXF1, OAS1, OAS2, OAS3, OCRL, OGDHL, OGFR, OGFRL1, OGG1, OGT, OPN3, ORMDL2, OS9, OSBPL3, OSBPL7, OSGEP, OSTF1, OTUB1, OTUD1, OTUD6B, OVGP1, OXSM, P2RX4, P2RY10, PABPC1L, PABPC3, PAF1, PAICS, PAIP2, PAK1IP1, PAK2, PAN3, PANX1, PAQR6, PARD3, PARL, PARP14, PARP2, PARP3, PARPBP, PARS2, PBRM1, PBX4, PCBP2, PCED1A, PCLAF, PCMT1, PCMTD1, PCNA, PCNT, PDCD2L, PDCD6IP, PDE4B, PDE6B, PDE8A, PDHX, PDIA4, PDLIM1, PDLIM5, PDP1, PDRG1, PDS5B, PDSS1, PEPD, PER1, PEX14, PFDN2, PFKL, PGAM5, PGBD4, PGLS, PGM3, PGP, PGRMC1, PHACTR4, PHB1, PHB2, PHC3, PHF11, PHF12, PHF14, PHF23, PHF3, PHF6, PHIP, PI4K2A, PI4K2B, PIAS1, PIAS2, PICALM, PIF1, PIGF, PIGK, PIGN, PIGQ, PIH1D1, PIK3C2B, PIK3R1, PIK3R5, PIM1, PIM2, PIN4, PKIG, PKM, PLA1A, PLA2G6, PLAAT4, PLAGL1, PLAGL2, PLBD2, PLCB2, PLCG2, PLD1, PLEC, PLEK, PLEKHA2, PLEKHB2, PLEKHF2, PLEKHG2, PLEKHG7, PLEKHH3, PLEKHM2, PLEKHN1, PLK1, PLPP1, PLXNB2, PMAIP1, PML, PMVK, PNOC, PNPLA7, PNPLA8, POLA2, POLB, POLD2, POLD4, POLE2, POLH, POLR1F, POLR2G, POLR2I, POLR2K, POLR3E, POLR3F, POLR3GL, POLR3H, POLR3K, POMT1, POP4, POP5, POU2F2, PPFIBP2, PPIA, PPIG, PPIH, PPM1B, PPM1F, PPM1G, PPOX, PPP1R13L, PPP1R15B, PPP1R26, PPP1R3C, PPP1R3E, PPP2CA, PPP2CB, PPP2R5B, PPP2R5C, PPP3CA, PPP4R1, PPP6C, PQBP1, PRADC1, PRDM1, PRDX5, PRELID3A, PRG4, PRKAG2, PRKCSH, PRKD2, PRMT6, PRNP, PROCA1, PRPF18, PRPF19, PRPF38A, PRPF38B, PRPSAP1, PRR11, PRR7, PRRG4, PRXL2C, PSD4, PSENEN, PSMA7, PSMB2, PSMB4, PSMB6, PSMB7, PSMC4, PSMC5, PSME1, PSME4, PSMG3, PSMG4, PSPC1, PTAFR, PTBP3, PTCD2, PTGES2, PTK2B, PTOV1, PTPA, PTPMT1, PTPN2, PTRH2, PTRHD1, PUM2, PURA, PURB, PUS1, PUSL1, PWWP2A, PWWP2B, PYCARD, PYROXD1, QKI, QNG1, QSER1, QSOX2, R3HDM1, RAB11FIP2, RAB21, RAB24, RAB33A, RAB5A, RAB6A, RAB9A, RAB9B, RAD23A, RAD51, RAE1, RAI1, RALB, RALGAPA2, RALGPS1, RALGPS2, RANBP2, RANBP3, RAP1GDS1, RAP2A, RAP2C, RAPGEF2, RAPGEF5, RAPGEF6, RARS1, RASAL3, RASGRP1, RASSF1, RB1, RBBP5, RBBP6, RBBP8, RBL2, RBM14, RBM18, RBM19, RBM22, RBM28, RBM4, RBM47, RBM5, RCBTB1, RDH14, REL, RELA, RELCH, RENBP, RER1, RERE, RETREG3, REX1BD, REXO1, RFC3, RFC4, RFESD, RFK, RFX2, RFXANK, RGCC, RGS10, RGS3, RHBDF2, RHNO1, RHOBTB2, RHOQ, RIC1, RIC8B, RIGI, RIMS3, RIOK1, RIOK3, RIPOR1, RIPPLY3, RLN1, RMI1, RNASEH2A, RNASEK, RNASEL, RNASET2, RNF122, RNF135, RNF138, RNF169, RNF187, RNF19A, RNF207, RNF213, RNF220, RNF34, RNF38, RNF6, RNPC3, RNPEP, RO60, ROGDI, RP9, RPL13, RPL17-C18orf32, RPL22, RPL23A, RPL27A, RPL29, RPL32, RPL34, RPL36, RPL36A, RPL37, RPL37A, RPL39L, RPL41, RPL5, RPL6, RPL7A, RPP25L, RPP38, RPS11, RPS15, RPS24, RPS6KA2, RPS6KA3, RPS6KB2, RPS6KC1, RPSA, RPUSD3, RRAGA, RRP36, RRP9, RSAD2, RSBN1L, RSPH3, RSPH9, RSRC2, RSRP1, RSU1, RTF2, RTL8A, RTN3, RTN4, RUBCN, RUBCNL, RUNX1, RUNX3, RUVBL1, RYK, S100A4, S100A6, S100PBP, S1PR4, SAA1, SAC3D1, SACK1D, SACK1G, SAMD10, SAMD4B, SAMD9, SAMD9L, SAP30L, SASS6, SBNO1, SCAF11, SCAND1, SCARB1, SCCPDH, SCFD2, SCIMP, SDF2, SDHAF1, SDHAF2, SDR39U1, SEC14L1, SEC24A, SEC24B, SEC63, SEH1L, SEM1, SEMA4C, SENP5, SENP7, SENP8, SEPSECS, SEPTIN1, SEPTIN9, SERF2, SERINC1, SERINC2, SERPINB8, SERTAD2, SETBP1, SETDB1, SETDB2, SF3A2, SF3B1, SF3B5, SFI1, SFMBT1, SGCA, SGMS1, SGMS2, SGPP2, SGSM2, SH2D5, SH3BP1, SH3PXD2A, SH3YL1, SHANK2, SHFL, SHISA5, SHOC2, SIDT1, SIDT2, SIGMAR1, SIN3B, SIRAL1, SIRAL2, SIT1, SIVA1, SKIC8, SKIL, SLA2, SLAMF1, SLC10A7, SLC12A2, SLC16A13, SLC16A3, SLC16A5, SLC16A7, SLC23A3, SLC25A1, SLC25A10, SLC25A11, SLC25A16, SLC25A17, SLC25A25, SLC25A28, SLC25A3, SLC25A39, SLC25A4, SLC25A43, SLC26A2, SLC26A6, SLC27A1, SLC27A5, SLC29A1, SLC29A2, SLC35B3, SLC35D2, SLC35E4, SLC37A1, SLC38A1, SLC38A2, SLC39A11, SLC39A3, SLC41A3, SLC44A1, SLC44A2, SLC49A4, SLC4A2, SLC4A7, SLC50A1, SLC5A3, SLC61A1, SLC68A1, SLC7A6, SLC9A7, SLCO5A1, SLF2, SLK, SLU7, SLX4, SLX4IP, SMAD7, SMAD9, SMAP1, SMC1A, SMC2, SMCR8, SMIM12, SMIM19, SMIM29, SMPD4, SNAP47, SNAPC3, SNAPC4, SNAPC5, SNAPIN, SNF8, SNIP1, SNN, SNRNP25, SNRNP35, SNRNP70, SNRPA, SNRPB, SNRPD2, SNU13, SNX10, SNX11, SNX17, SNX2, SNX4, SNX5, SNX8, SOCS4, SON, SORBS3, SORL1, SOX9, SPACDR, SPAG1, SPAG9, SPAST, SPATA13, SPATA2, SPATA6L, SPATS2L, SPCS3, SPDYA, SPG21, SPINT1, SPOPL, SPRY1, SPRY2, SPRY4, SPTLC1, SPTLC2, SRR, SRRM5, SRSF10, SRSF3, SRSF5, SRSF7, SSH1, SSR1, SSR2, SSRP1, ST3GAL2, ST3GAL3, ST6GAL1, ST7, ST8SIA4, ST8SIA5, STAMBPL1, STAP1, STARD3, STAT1, STAT2, STEAP3, STIM1, STIP1, STK10, STK16, STK17B, STK24, STK36, STMN1, STOML2, STRN, STX11, STX16, STX2, STX3, STX5, STXBP2, STXBP5, SUCLG1, SUCO, SUGP2, SUMO3, SUN1, SUPT4H1, SURF2, SURF6, SVBP, SWI5, SWT1, SYBU, SYK, SYNE3, SYNM, SYT11, TADA3, TAF12, TAF1A, TAF1B, TAF1D, TAF5, TAF7, TANK, TAOK3, TAPBPL, TAPT1, TATDN3, TAX1BP3, TBC1D17, TBC1D22A, TBC1D22B, TBC1D9, TBC1D9B, TBK1, TBX19, TBX6, TCIRG1, TCP11L2, TDP1, TDP2, TDRD7, TEFM, TENT2, TET3, TEX2, TEX9, TFAP2E, TFB2M, TFEB, TGFBR3, TGFBRAP1, TGIF1, THAP6, THAP7, THEM6, THOC1, THOP1, THRAP3, THSD1, THYN1, TIA1, TIAL1, TICAM1, TICRR, TIGD2, TIMM21, TIMM8B, TIPRL, TJAP1, TJP2, TK1, TLK1, TLR1, TM7SF2, TM9SF3, TMA16, TMED5, TMED7, TMED8, TMEM109, TMEM117, TMEM120B, TMEM123, TMEM126B, TMEM127, TMEM131L, TMEM134, TMEM138, TMEM140, TMEM141, TMEM14B, TMEM150A, TMEM167A, TMEM168, TMEM177, TMEM181, TMEM186, TMEM208, TMEM238, TMEM245, TMEM259, TMEM263, TMEM267, TMEM268, TMEM38A, TMEM42, TMEM43, TMEM63B, TMEM64, TMEM79, TMEM86B, TMPRSS3, TMTC4, TMUB2, TMX4, TNFAIP8, TNFRSF11A, TNFRSF13B, TNFRSF17, TNFRSF8, TNFRSF9, TNFSF10, TNFSF13B, TNIK, TNK2, TNRC6B, TNRC6C, TOM1, TOM1L2, TOMM34, TOP6BL, TOR1A, TOR1AIP1, TOR1AIP2, TOX2, TP53, TP53I3, TPCN2, TPD52, TPMT, TPST1, TRA2B, TRAF4, TRAF5, TRAK1, TRANK1, TRAPPC1, TRAPPC2L, TRAPPC8, TRIAP1, TRIM13, TRIM21, TRIM22, TRIM33, TRIM38, TRIM4, TRIM44, TRIM46, TRIM52, TRIM56, TRIM6, TRIM65, TRIO, TRIP11, TRIP13, TRIP4, TRIP6, TRIT1, TRMT112, TRMT13, TRMT2A, TRPS1, TRUB1, TSC22D2, TSC22D3, TSEN15, TSFM, TSNAX, TSPAN12, TSPAN33, TSPAN4, TSPO, TSPYL5, TSR2, TSSC4, TSTD1, TTC1, TTC7A, TTI1, TTK, TUBB4B, TUBE1, TUBG1, TUFM, TUG1, TULP4, TUT7, TXN2, TXNDC12, TXNDC17, TXNDC5, TXNDC9, TYK2, TYSND1, TYW5, U2AF2, U2SURP, UBA52, UBAP1, UBAP2L, UBB, UBE2C, UBE2D2, UBE2J1, UBE2K, UBE2L6, UBE2T, UBE2Z, UBE3D, UBL5, UBL7, UBN1, UBN2, UBQLN1, UBQLN2, UBR3, UBXN1, UCKL1, UCN, UEVLD, UGGT1, UHMK1, UHRF2, UMPS, UNC119B, UNC13D, UNK, UPF1, UPF2, UQCC5, UQCR10, UQCRB, UQCRQ, USF2, USP15, USP16, USP22, USP25, USP32, USP36, USP38, USP45, USP53, USP6NL, USPL1, UTP11, UTP14A, UTP20, UTP3, UTRN, UVSSA, UXT, VAMP1, VAMP5, VAMP8, VASH2, VBP1, VCPIP1, VEGFA, VGLL4, VIM, VPS11, VPS13A, VPS13C, VPS25, VPS36, VPS41, VPS4B, VPS72, VSTM4, VWCE, WASHC2C, WASHC4, WASL, WBP4, WDFY4, WDR13, WDR18, WDR24, WDR4, WDR44, WDR45B, WDR53, WDR59, WDR62, WDR7, WDR76, WDR97, WDSUB1, WIPF1, WNT10A, WRN, WRNIP1, WSB1, XAF1, XPO4, XPR1, XRCC2, XRCC4, XRCC5, XRN1, XYLB, YIPF5, YJU2B, YLPM1, YME1L1, YWHAB, YWHAG, ZBED4, ZBED5, ZBED8, ZBTB20, ZBTB33, ZBTB34, ZBTB38, ZBTB39, ZBTB41, ZBTB42, ZBTB45, ZBTB5, ZBTB7A, ZC3H12A, ZC3H12D, ZC3H18, ZC3HAV1, ZC3HAV1L, ZC3HC1, ZCCHC17, ZCCHC18, ZCWPW1, ZCWPW2, ZDHHC13, ZDHHC16, ZDHHC17, ZDHHC2, ZDHHC8, ZFAND3, ZFAT, ZFC3H1, ZFP3, ZFP36L1, ZHX2, ZKSCAN2, ZKSCAN8, ZMAT3, ZMAT5, ZMIZ2, ZMPSTE24, ZMYM5, ZNF101, ZNF106, ZNF12, ZNF134, ZNF146, ZNF181, ZNF207, ZNF214, ZNF215, ZNF22, ZNF225, ZNF226, ZNF232, ZNF239, ZNF256, ZNF264, ZNF266, ZNF275, ZNF280C, ZNF283, ZNF30, ZNF304, ZNF316, ZNF319, ZNF32, ZNF326, ZNF329, ZNF333, ZNF34, ZNF350, ZNF354C, ZNF394, ZNF404, ZNF407, ZNF41, ZNF418, ZNF430, ZNF431, ZNF432, ZNF441, ZNF446, ZNF507, ZNF511, ZNF524, ZNF529, ZNF543, ZNF567, ZNF57, ZNF579, ZNF585A, ZNF598, ZNF606, ZNF616, ZNF629, ZNF677, ZNF682, ZNF687, ZNF692, ZNF699, ZNF70, ZNF700, ZNF74, ZNF740, ZNF75A, ZNF75D, ZNF77, ZNF772, ZNF783, ZNF784, ZNF792, ZNF800, ZNF804A, ZNF81, ZNF821, ZNF83, ZNF830, ZNF831, ZNF84, ZNF878, ZSCAN16, ZSCAN21, ZW10, ZWILCH, ZXDA, ZXDC
Column: 41467_2019_13762_MOESM18_ESM.xlsx-Supplementary_Data_15-Unnamed_1
Caption: FastQTL. The significant concordant interactions identified from this analysis are provided in Supplementary Data **15**  Supplementary Data 15

Genes (82): ACCS, ADAP1, AEBP1, AGA, ANKLE1, B3GALNT1, BLK, C11orf21, C17orf75, C20orf204, CARMIL1, CCDC126, CENPK, CHPT1, CHURC1, CSTB, DAP, DENND2D, DNAJC15, DNAJC21, EMC9, ERAP1, ERAP2, FAM167A, FAM53A, FUT4, GJC1, GM2A, IL19, LDHC, LIAT1, METTL27, MRPL14, MRS2, MXRA7, NDUFB1, NDUFS5, NME6, NT5C3B, OGDHL, OXTR, PARD6G, PARP15, PEX6, PILRB, PIP5K1C, PKHD1L1, PM20D2, PRPF6, PRXL2C, QDPR, QSOX1, RAD51C, RBMS2, S1PR4, SAMD10, SEL1L3, SERPINB10, SIRAL2, SLAMF7, SLC27A5, SLC39A11, SLFN5, SURF1, SYNGR1, SYNGR3, TEF, TIMM10, TRIM4, TSPAN10, TYW2, UGT2B17, ULK4, VLDLR, VSIR, WDR97, XRRA1, YEATS4, ZC2HC1A, ZNF266, ZNF79, ZNF880
Column: 41467_2019_13762_MOESM18_ESM.xlsx-Supplementary_Data_15-Unnamed_4
Caption: FastQTL. The significant concordant interactions identified from this analysis are provided in Supplementary Data **15**  Supplementary Data 15

Paper: PMC6969137 (part 7 of 11)
